Paper: PMC4666467
Gene lists read by software from the paper's tables and supplementary files (Rummagene). Names were converted to human gene symbols, whatever the organism studied; row order is not kept.

Column: pone.0143688.s011.doc-0-; pone.0143688.s010.doc-0-Gene
Caption: BRAF(+) tumors, except 2, PLAUR and EPHA2, which were more up-regulated in RET(+) PTCs (**S4 Table**)  Comparison of human RET(+), RAS(+) and PTC(-) to healthy thyroids.a- denotes differences statistically significant at FDR<0.05 (U Mann-Whitney test).(DOC)  Click here for additional data file
Genes (18): EPHA2 SLC34A2 DCSTAMP MET AACS FN1 PLAUR ALDH3B1 NECTIN3 ERBB3 LAD1 ITPR3 MMD RASA1 IQGAP2 PDLIM4 DIO1 GRB7
